Paper: PMC12363384 (part 4 of 22)
Gene lists read by software from the paper's tables and supplementary files (Rummagene). Names were converted to human gene symbols, whatever the organism studied; row order is not kept.

Column: FSB2-39-e70951-s005.xlsx-DS4_2-Unnamed_2
Genes (2297): A1BG, A2M, AAK1, AAMDC, AARS1, AARSD1, ABAT, ABCB9, ABCF1, ABHD14B, ABI1, ABI3BP, ABRACL, ABRAXAS2, ACAA1, ACAA2, ACAD9, ACAN, ACAT1, ACAT2, ACBD3, ACLY, ACO1, ACO2, ACP1, ACSF2, ACSL3, ACSL4, ACSS1, ACSS2, ACSS3, ACTA2, ACTL6A, ACTN1, ACTN4, ACTR1A, ACTR1B, ACY1, ADA, ADAM12, ADAMDEC1, ADAMTS1, ADAMTS13, ADAMTS4, ADAMTSL4, ADD1, ADD2, ADD3, ADGRF5, ADGRL4, ADH5, ADK, ADRM1, ADSL, AEBP1, AFDN, AFG3L2, AFM, AFP, AGAP1, AGO1, AGRN, AHCY, AHCYL2, AHNAK, AHSA1, AIDA, AIF1, AIFM1, AIP, AK2, AK3, AKAP1, AKAP12, AKAP13, AKAP8L, AKR1A1, AKR1B1, AKR1B10, AKR7A2, AKT2, ALAD, ALB, ALCAM, ALDH16A1, ALDH18A1, ALDH1A1, ALDH1L1, ALDH2, ALDH3A2, ALDH5A1, ALDH7A1, ALDH9A1, ALDOA, ALDOB, ALDOC, ALPL, AMACR, AMBP, AMDHD2, AMPH, AMY2A, ANGPTL3, ANK2, ANK3, ANKFY1, ANKRD13A, ANP32B, ANP32E, ANXA10, ANXA11, ANXA3, ANXA5, ANXA6, ANXA7, ANXA8, AOC3, AP1B1, AP1G1, AP1M1, AP1M2, AP1S1, AP2A1, AP2A2, AP2B1, AP2M1, AP2S1, AP3B1, AP3D1, APCS, APEH, API5, APIP, APMAP, APOA1, APOA2, APOA4, APOB, APOC3, APOD, APOE, APOF, APOH, APOM, APOO, APP, APPL1, APPL2, APRT, ARF3, ARF4, ARFGAP3, ARFIP1, ARG1, ARGLU1, ARHGAP1, ARHGAP17, ARHGDIA, ARHGEF19, ARHGEF7, ARID1A, ARIH1, ARL1, ARL2, ARL3, ARL8A, ARMC1, ARMC10, ARPC1A, ARPC1B, ARPC2, ARPC3, ARPC4, ARPC5, ARPC5L, ARPIN, ARRB1, ARSA, ARSB, AS3MT, ASAH1, ASF1A, ASL, ASPH, ASPSCR1, ASRGL1, ASS1, ATF7IP2, ATG3, ATL3, ATOX1, ATP1A1, ATP1B1, ATP2A2, ATP2B4, ATP5F1B, ATP5PF, ATP6V1A, ATP6V1H, ATR, ATXN10, ATXN2L, AXL, AZGP1, BAG2, BAG3, BAG5, BAK1, BANF1, BAX, BAZ1A, BBS9, BCAM, BCAP31, BCAT1, BCL2L13, BCLAF1, BGN, BHMT, BIN1, BLMH, BLOC1S2, BLVRA, BMP1, BOLA2B, BORCS5, BORCS6, BPHL, BPNT1, BRD4, BRI3BP, BROX, BSG, BTD, BTF3, BTF3L4, BUB3, BUD31, BZW1, C1QA, C1QB, C1QBP, C1QC, C1R, C2, C3, C4A, C4BPA, C5, C6, C7, C8A, C8B, C9, CA1, CA2, CA8, CAB39, CAB39L, CACNA2D1, CACYBP, CADM1, CALD1, CALML5, CALU, CAMK2B, CAND1, CAP1, CAP2, CAPG, CAPN1, CAPN2, CAPN5, CAPNS1, CAPS, CAPZA1, CAPZA2, CARHSP1, CARMIL1, CASK, CASP3, CASP6, CASP7, CAST, CAT, CAV1, CAVIN1, CAVIN2, CBFB, CBS, CBX1, CBX3, CBX5, CC2D1A, CCAR1, CCAR2, CCDC110, CCDC124, CCDC171, CCDC22, CCDC25, CCDC6, CCS, CCT2, CCT3, CCT4, CCT5, CCT6A, CCT7, CCT8, CD14, CD248, CD276, CD2AP, CD300LG, CD44, CD47, CD55, CD58, CD59, CD5L, CD81, CD9, CD93, CD99, CDC37, CDC42, CDC42BPB, CDC42EP4, CDC5L, CDH1, CDH11, CDH13, CDH17, CDH2, CDH5, CDH6, CDKN2AIP, CDR2L, CDV3, CEACAM1, CENPF, CENPV, CFAP43, CFD, CFH, CFI, CFL1, CFL2, CFP, CGN, CHAMP1, CHD4, CHERP, CHIA, CHID1, CHKB, CHMP2A, CHMP4B, CHORDC1, CHRNE, CHST3, CIAPIN1, CILP2, CIRBP, CKAP4, CKB, CLCC1, CLEC11A, CLEC3B, CLIC1, CLIC4, CLMN, CLTA, CLTB, CLTC, CLU, CMAS, CMBL, CNDP2, CNN1, CNN2, CNN3, CNOT1, CNOT10, CNOT12, CNOT3, CNP, CNPY2, CNPY3, CNPY4, CNRIP1, CNST, CNTF, CNTN1, COA6, COL11A1, COL12A1, COL14A1, COL18A1, COL1A1, COL1A2, COL21A1, COL2A1, COL3A1, COL4A1, COL5A1, COL6A1, COL6A2, COL6A3, COMMD2, COMMD5, COMP, COMT, COPA, COPB1, COPB2, COPS2, COPS4, COPS5, COPS6, COPS7A, COPS7B, COPS8, COPZ2, CORO1B, CORO1C, COTL1, COX15, COX5A, COX5B, COX6A1, COXFA4, CP, CPB2, CPN1, CPN2, CPNE1, CPSF6, CPSF7, CPT1A, CPT2, CPXM1, CRABP1, CREBBP, CREG1, CREM, CRIP2, CRIPT, CRK, CRKL, CRNKL1, CROT, CRYAB, CRYBG1, CRYL1, CRYZ, CS, CSAD, CSDE1, CSK, CSPG4, CSRP1, CSRP2, CST3, CST6, CSTF1, CSTF2, CSTF3, CTBP1, CTBP2, CTNNA1, CTNNB1, CTNNBL1, CTNND1, CTPS2, CTSB, CTSC, CTSD, CTSH, CTSS, CTSZ, CTTN, CUL1, CUL2, CUL3, CUL4A, CUL4B, CUL5, CUTC, CWC15, CXADR, CXCL2, CYB5B, CYB5R3, CYC1, CYFIP1, CYP20A1, CYP39A1, CYRIB, CZIB, DAD1, DAG1, DAP, DARS1, DAZAP1, DBI, DBN1, DBNL, DCAF8, DCHS1, DCLK1, DCN, DCPH1, DCPS, DCTN1, DCTN2, DCTN3, DCTN4, DCTN5, DCTN6, DCXR, DDAH1, DDAH2, DDB1, DDI2, DDOST, DDX1, DDX17, DDX21, DDX23, DDX28, DDX31, DDX3X, DDX41, DDX42, DDX46, DDX6, DEK, DENND4C, DENR, DES, DFFA, DHDH, DHRS11, DHRS7, DHX15, DHX30, DIABLO, DIAPH1, DKC1, DKK3, DLAT, DLD, DLG1, DLG3, DLGAP4, DLST, DMD, DNAH8, DNAJA1, DNAJA2, DNAJB1, DNAJB2, DNAJB4, DNAJB6, DNAJC7, DNAJC8, DNAJC9, DNAL1, DNM1L, DNMT3A, DNPEP, DOCK7, DOCK9, DPCD, DPP3, DPP7, DPP9, DPY30, DPYD, DPYS, DPYSL2, DPYSL3, DR1, DRG1, DRG2, DSC2, DSG2, DSP, DST, DSTN, DTNA, DUSP28, DUSP3, DUT, DYNC1H1, DYNC1I2, DYNC1LI1, DYNC1LI2, DYNLL2, DYNLT3, ECH1, ECI2, EDC4, EDF1, EEA1, EEF1B2, EEF1D, EEF1E1, EEF1G, EEF2, EFEMP1, EFEMP2, EFNB2, EGFLAM, EGFR, EHD1, EHD2, EHD4, EIF2A, EIF2AK2, EIF2B1, EIF2B5, EIF2S2, EIF2S3, EIF3M, EIF4A1, EIF4A2, EIF4B, EIF4E, EIF4G1, EIF4H, EIF5, EIF5A, EIF5B, EIPR1, ELAVL1, ELOA, ELOB, ELP1, ELP3, EMD, EMILIN1, EMILIN3, EML1, EML2, EML3, EML4, ENAH, ENDOG, ENO1, ENO2, ENOSF1, ENPP1, ENPP2, ENPP4, ENPP5, ENPP6, ENSA, EPB41, EPB41L1, EPB41L2, EPB41L3, EPCAM, EPHB3, EPHX1, EPHX2, EPPK1, EPRS1, EPS15, EPS15L1, EPS8, ERAP1, ERAP2, ERC1, ERGIC1, ERH, ERI3, ERP29, ESD, ESYT1, ESYT2, ETF1, ETFA, EVL, EWSR1, EXOC7, EXOC8, EXOSC6, EXOSC7, EXOSC9, F11, F11R, F12, F13A1, F13B, F2, F5, F7, F9, FABP1, FABP3, FABP5, FABP7, FADD, FAHD2B, FAM107B, FAM114A1, FAM151B, FAM169A, FAM174A, FAM184B, FAM50A, FAP, FARP1, FARSA, FARSB, FASN, FAT1, FAU, FBL, FBLN1, FBLN2, FBLN5, FBP1, FBXO22, FCGBP, FDFT1, FDPS, FERMT2, FETUB, FGA, FGB, FGD1, FGD5, FGFR1, FGG, FGL2, FH, FHL1, FHL2, FHL3, FKBP15, FKBP3, FKBP4, FKBP5, FKBP9, FLNA, FLNB, FLNC, FLRT2, FLT4, FMOD, FMR1, FN1, FN3KRP, FNBP1, FNDC1, FNTA, FOLR1, FRG1, FSCN1, FST, FSTL1, FTH1, FTL, FTO, FUBP1, FUCA1, FUCA2, FUS, FXR1, FYCO1, G3BP2, G6PD, GAA, GABPB1, GAK, GALK1, GALK2, GALM, GALT, GAMT, GANAB, GARIN1B, GART, GATAD2A, GBP1, GC, GCLC, GCLM, GCN1, GDA, GDI2, GFPT1, GFRA2, GFUS, GGA1, GGA2, GGCT, GGH, GGPS1, GIPC2, GIT1, GIT2, GLA, GLB1, GLG1, GLIPR2, GLO1, GLOD4, GLTP, GLUD1, GLUL, GLYR1, GM2A, GMDS, GMFB, GMFG, GMPPA, GMPPB, GMPR2, GMPS, GNA11, GNAI2, GNAI3, GNAO1, GNAQ, GNB1, GNB2, GNB4, GNG10, GNG11, GNG2, GNL1, GNPDA1, GNPDA2, GNPNAT1, GNPTG, GNS, GOLGA4, GOLGA5, GOLGB1, GOLM1, GOLPH3, GORAB, GORASP2, GOSR1, GOT1, GOT2, GP1BA, GP2, GPC1, GPD1L, GPI, GPLD1, GPS1, GPT2, GPX1, GPX3, GPX7, GRB2, GRHPR, GRN, GRP, GRPEL1, GSDME, GSKIP, GSN, GSPT1, GSR, GSS, GSTA1, GSTA4, GSTM3, GSTM4, GSTT1, GTF2A2, GTF2F2, GUSB, GXYLT1, GYG1, H1-0, H1-10, H1-3, H1-4, H2BC21, HABP2, HADH, HAGH, HBB, HCFC1, HCLS1, HDAC7, HDDC3, HDGF, HDGFL2, HDGFL3, HDHD2, HDLBP, HEBP1, HEBP2, HERC4, HEXA, HEXIM1, HGFAC, HGS, HIBADH, HIBCH, HIF1AN, HIKESHI, HINT2, HK1, HM13, HMBS, HMCN1, HMGA1, HMGCS1, HMGN5, HMOX1, HMOX2, HNMT, HNRNPA1, HNRNPA2B1, HNRNPA3, HNRNPAB, HNRNPC, HNRNPD, HNRNPDL, HNRNPH1, HNRNPH3, HNRNPL, HNRNPLL, HNRNPM, HNRNPR, HNRNPU, HNRNPUL1, HNRNPUL2, HP, HP1BP3, HPCAL1, HPD, HPRT1, HPX, HRG, HS1BP3, HSBP1, HSD17B1, HSD17B4, HSPA2, HSPA4, HSPA4L, HSPA6, HSPA9, HSPB6, HSPD1, HSPE1, HSPG2, HSPH1, HTATIP2, HTATSF1, HUWE1, HYI, HYOU1, IAH1, ICAM1, ICOSLG, IDE, IDH2, IDI1, IFIT5, IGBP1, IGFBP1, IGFBP2, IGFBP3, IGFBP4, IGFBP5, IGFBP6, IGFBP7, IGL, IK, IL6ST, ILF2, ILF3, ILKAP, IMMT, IMPDH2, ING5, INO80D, INPP1, IPO5, IPO7, IPO8, IQGAP1, IQGAP2, IRF2BP2, IRF6, IRGQ, ISLR, ISOC1, IST1, ITGA2, ITGA6, ITGB1, ITGB4, ITIH1, ITIH2, ITIH3, ITIH4, ITPKA, IWS1, JCHAIN, JPT2, JUP, KARS1, KCTD12, KDM1A, KHDRBS1, KHK, KIAA1217, KIF5B, KIT, KLC1, KLHL3, KLKB1, KNG1, KPNA3, KPNA4, KPNB1, KRT1, KRT10, KRT14, KRT17, KRT18, KRT19, KRT2, KRT25, KRT3, KRT31, KRT5, KRT6A, KRT7, KRT73, KRT74, KRT75, KRT83, KRT85, KTN1, L3HYPDH, LAMA2, LAMA4, LAMA5, LAMB1, LAMB2, LAMC1, LAMP1, LAMP2, LAMTOR1, LAMTOR3, LAMTOR4, LAMTOR5, LANCL1, LANCL2, LAP3, LARP7, LARS1, LASP1, LBP, LBR, LCAT, LCMT1, LCN2, LCP1, LDHA, LDHB, LEMD2, LETM1, LGALS1, LGALS3, LGALS3BP, LGALS9, LHPP, LIMA1, LIMS1, LIMS2, LIN7C, LLGL1, LMAN1, LMAN2, LMCD1, LMNA, LMNB1, LMNB2, LMO7, LMOD1, LONP1, LOX, LPP, LRBA, LRG1, LRIG3, LRP1, LRP2, LRPAP1, LRPPRC, LRRC47, LRRC59, LRRFIP1, LRRFIP2, LRRK1, LSAMP, LSM14A, LSM2, LSM3, LSM4, LSM6, LSM7, LSM8, LSP1, LTA4H, LTBP1, LTBP4, LTF, LUC7L, LUC7L2, LUC7L3, LUZP1, LXN, LYAR, LYPLA1, LYPLA2, LYPLAL1, LZIC, LZTFL1, MACF1, MACROH2A1, MAN2C1, MANBA, MAP1A, MAP1B, MAP1S, MAP2, MAP2K1, MAP2K2, MAP3K20, MAP4, MAPK3, MAPK9, MAPRE1, MAPRE3, MARCKSL1, MARS1, MASP1, MASP2, MAT2A, MAT2B, MATR3, MB, MBL2, MBLAC1, MBNL1, MCAM, MCM2, MCM3, MCM4, MCM6, MCU, MDH1, MDH2, MDK, ME1, ME2, MECP2, MECR, MEMO1, MET, METAP1, METAP2, METTL26, MFAP1, MFAP5, MGAM2, MGAT1, MGST1, MIA3, MID1, MIF, MLEC, MME, MMP2, MMRN2, MOB1A, MOGS, MOV10, MPI, MPPED2, MPRIP, MPST, MRC2, MRI1, MRPL12, MRPS18A, MSH2, MSH6, MSI2, MSN, MSRA, MSRB3, MTA2, MTAP, MTCH2, MTDH, MTHFD1, MTPN, MTREX, MUSTN1, MVD, MVP, MX1, MXRA7, MXRA8, MYBBP1A, MYCBP, MYDGF, MYEF2, MYH10, MYH11, MYH14, MYH9, MYL6, MYL9, MYLK, MYO1B, MYO1C, MYOC, MYOF, MYT1L, NAA15, NACA, NAE1, NAGA, NAGK, NAMPT, NANS, NAP1L1, NAP1L4, NARS1, NASP, NBEA, NCAM1, NCBP1, NDRG1, NDRG2, NDRG4, NDUFA10, NDUFA2, NDUFA6, NDUFA8, NDUFS1, NDUFS4, NDUFS5, NDUFS8, NDUFV1, NDUFV3, NECAP1, NECTIN1, NECTIN2, NEDD8, NEK9, NELFB, NELL2, NEO1, NES, NEXN, NF2, NFIA, NFIC, NFKB1, NHERF2, NHLRC2, NHLRC3, NIBAN1, NIBAN2, NID1, NID2, NIF3L1, NIPSNAP3A, NIT2, NKTR, NKX2-2, NLE1, NME2, NME3, NMRAL1, NNT, NOLC1, NONO, NOP14, NOP2, NOP58, NOTCH3, NPC2, NPEPPS, NPL, NPLOC4, NPM1, NPNT, NQO1, NQO2, NRAS, NRBP1, NRCAM, NRP1, NRP2, NSDHL, NSF, NSFL1C, NSUN2, NT5C2, NTAN1, NUBP1, NUCB1, NUCB2, NUCKS1, NUDC, NUDCD1, NUDCD2, NUDCD3, NUDT15, NUDT16, NUDT5, NUDT9, NUMA1, NUP214, NUP37, NUP43, NUP50, NUP62, NUP88, NUP93, NUP98, NUTF2, NXN, NXT2, OAF, OARD1, OAT, OCIAD2, OGA, OGDH, OGFR, OGT, OLA1, OLFML1, OLFML3, OMD, OSBP, OSBPL8, OSGEP, OSMR, OSTF1, OTUB1, OXCT1, OXSR1, P4HB, PA2G4, PAAF1, PABPC4, PACS1, PACSIN2, PAF1, PAICS, PAIP1, PAK2, PALLD, PALM, PANK4, PARK7, PARN, PARP1, PARVA, PAWR, PBDC1, PBXIP1, PC, PCBD1, PCBP1, PCBP2, PCCA, PCCB, PCDH1, PCDH12, PCDH18, PCDHGC3, PCID2, PCMT1, PCNA, PCNP, PCOLCE, PCP4, PCP4L1, PCYOX1, PCYT1A, PDAP1, PDCD10, PDCD4, PDCD5, PDCD6, PDCD6IP, PDCL3, PDE12, PDE2A, PDGFRA, PDHA1, PDHB, PDIA4, PDIA6, PDLIM1, PDLIM3, PDLIM4, PDLIM5, PDS5A, PDS5B, PDXDC1, PDXK, PDZD11, PEA15, PEBP4, PELP1, PENK, PEPD, PEX14, PFAS, PFDN1, PFDN2, PFDN5, PFDN6, PFKFB2, PFKL, PFKP, PFN1, PFN2, PGAM1, PGD, PGGT1B, PGK1, PGLS, PGLYRP1, PGLYRP2, PGM1, PGM2, PGM2L1, PGM3, PGM5, PGP, PGR, PGRMC1, PGRMC2, PHB2, PHF2, PHF5A, PHGDH, PHYHD1, PI16, PIN4, PITPNA, PITPNB, PITRM1, PKD2L2, PKM, PKP1, PLA2G7, PLAA, PLBD1, PLBD2, PLCD1, PLCG1, PLEC, PLEK, PLEKHA5, PLEKHO2, PLG, PLIN3, PLIN4, PLRG1, PLS1, PLS3, PLTP, PLVAP, PLXDC1, PLXDC2, PLXNB2, PML, PMM2, PMPCA, PNN, PNPO, POLR2A, POLR2C, POLR2F, POLR2G, POLR2H, PON1, POR, POSTN, PPA2, PPARD, PPAT, PPCS, PPFIA1, PPIA, PPIB, PPIE, PPIH, PPIL1, PPIL3, PPIL4, PPM1A, PPM1B, PPM1H, PPP1CA, PPP1CB, PPP1CC, PPP1R12A, PPP1R14A, PPP1R18, PPP1R9B, PPP2CA, PPP2CB, PPP2R1A, PPP2R2A, PPP2R5A, PPP2R5E, PPP3CA, PPP4C, PPP5C, PPP6C, PPWD1, PRDX1, PRDX2, PRDX4, PRDX5, PREB, PREP, PRG4, PRKACA, PRKACB, PRKAR1A, PRKAR2A, PRKAR2B, PRKCSH, PROC, PRODH, PROS1, PRPF19, PRPF4, PRPF40A, PRPF8, PRPS1, PRPS2, PRPSAP1, PRRC1, PRSS8, PSAP, PSAT1, PSMA1, PSMA2, PSMA3, PSMA4, PSMA5, PSMA6, PSMA7, PSMB1, PSMB2, PSMB3, PSMB4, PSMB5, PSMB6, PSMB7, PSMB8, PSMB9, PSMC2, PSMC3, PSMC4, PSMC6, PSMD1, PSMD10, PSMD11, PSMD12, PSMD13, PSMD14, PSMD3, PSMD4, PSMD5, PSMD6, PSMD7, PSMD8, PSMD9, PSME1, PSMG1, PSMG2, PSPC1, PSPH, PTBP1, PTER, PTGDS, PTGES3, PTGFRN, PTGR1, PTGR2, PTK2, PTK7, PTMA, PTMS, PTP4A2, PTPN1, PTPN11, PTPN2, PTPN23, PTPRD, PTPRF, PTPRK, PTPRS, PTPRU, PTRHD1, PTX3, PUDP, PURA, PURB, PUS3, PXDN, PYGB, PYGL, PYGM, QDPR, QKI, QNG1, QPRT, RAB10, RAB11B, RAB14, RAB18, RAB1A, RAB1B, RAB22A, RAB25, RAB2A, RAB34, RAB35, RAB3GAP2, RAB5A, RAB5B, RAB6A, RAB7A, RAB8A, RABEP1, RABEP2, RABGAP1, RABGGTB, RABIF, RAD23A, RAD23B, RAD50, RAI14, RALA, RALB, RALY, RAN, RANBP1, RANBP2, RANBP3, RANGAP1, RAP1B, RAP1GDS1, RAP2C, RAVER1, RBBP4, RBBP5, RBBP7, RBM10, RBM12, RBM14, RBM17, RBM25, RBM3, RBM39, RBM8A, RBMX, RBP1, RBP4, RBPMS, RBX1, RCC1, RCC2, RCN1, RCN2, RCN3, RDH13, RDX, RECK, REEP5, REPS1, REV3L, REXO2, RFTN1, RGN, RGS10, RHOG, RIDA, RNASET2, RNF17, RNF213, RNF7, RNH1, RNMT, RNPEP, RNPS1, RO60, ROBO1, ROBO4, ROCK1, ROCK2, RP2, RPA1, RPA2, RPE, RPL10A, RPL11, RPL12, RPL13, RPL13A, RPL14, RPL15, RPL17, RPL18A, RPL19, RPL21, RPL23, RPL24, RPL26, RPL27, RPL28, RPL29, RPL3, RPL30, RPL32, RPL34, RPL36, RPL37A, RPL38, RPL4, RPL6, RPL7, RPL7A, RPL8, RPL9, RPLP0, RPLP2, RPN1, RPRD1B, RPS10, RPS11, RPS13, RPS14, RPS15, RPS15A, RPS16, RPS17, RPS18, RPS19, RPS2, RPS20, RPS21, RPS24, RPS25, RPS26, RPS27, RPS27A, RPS27L, RPS28, RPS3, RPS3A, RPS4X, RPS5, RPS6, RPS7, RPS9, RPSA, RRAS, RRBP1, RRM1, RSF1, RSL1D1, RSU1, RTCB, RTF1, RTN3, RTN4, RUVBL1, RUVBL2, RWDD1, S100A11, S100A13, S100A14, S100A16, S100A2, S100A8, S100B, SAA4, SACS, SAE1, SAFB, SAFB2, SAMM50, SAP18, SAPCD2, SAR1A, SARNP, SART1, SBDS, SBSN, SCARA5, SCARB2, SCFD1, SCIN, SCLY, SCN2A, SCN4A, SCO1, SCP2, SCRIB, SCRN1, SCUBE2, SCUBE3, SDC4, SDCBP, SDE2, SDHA, SDHB, SDHD, SEC16A, SEC22B, SEC23A, SEC23B, SEC23IP, SEC24C, SEC24D, SEC31A, SEC61B, SEC62, SELENBP1, SELENOP, SEMA4B, SEMA5A, SEPHS1, SEPTIN10, SEPTIN11, SEPTIN5, SEPTIN6, SEPTIN7, SEPTIN8, SEPTIN9, SERBP1, SERPINA10, SERPINA11, SERPINA5, SERPINB1, SERPINB12, SERPINB5, SERPINB6, SERPIND1, SERPING1, SERPINH1, SET, SETD7, SF1, SF3A1, SF3A2, SF3A3, SF3B1, SF3B2, SF3B3, SF3B4, SF3B5, SFPQ, SGTA, SH3BGRL, SH3BGRL2, SH3BGRL3, SH3D19, SH3GL1, SH3GLB1, SH3GLB2, SH3PXD2B, SHBG, SHFL, SHMT2, SHPK, SHTN1, SIAE, SIN3A, SIPA1, SIRPA, SIRT2, SIRT3, SIRT5, SKIC2, SKIC3, SKIC8, SLC25A1, SLC25A10, SLC25A12, SLC25A24, SLC3A2, SLC44A2, SLK, SLMAP, SLTM, SMAP1, SMARCA1, SMARCA4, SMARCA5, SMARCC1, SMARCD2, SMARCE1, SMC3, SMPD1, SMS, SMTN, SMU1, SMYD5, SNAP23, SND1, SNF8, SNRNP200, SNRPA, SNRPA1, SNRPB, SNRPB2, SNRPC, SNRPD1, SNRPD2, SNRPE, SNRPF, SNRPG, SNTB2, SNX1, SNX12, SNX18, SNX2, SNX3, SNX5, SNX6, SNX9, SOD1, SOD3, SORBS1, SORBS2, SORBS3, SORD, SOX17, SP3, SPAG9, SPARC, SPARCL1, SPART, SPCS2, SPINK5, SPINT2, SPP1, SPR, SPTAN1, SPTBN2, SQOR, SQSTM1, SRA1, SRC, SRGN, SRI, SRM, SRP19, SRP54, SRP68, SRP72, SRP9, SRPK2, SRPRB, SRRM1, SRRM2, SRSF1, SRSF11, SRSF4, SRSF5, SRSF6, SSB, SSC5D, SSR3, SSRP1, ST13, STAB1, STAG1, STAM, STAT1, STAU1, STIM1, STIP1, STK24, STK38L, STMN1, STOM, STOML2, STRAP, STRBP, STRN, STRN3, STT3A, STUB1, STX12, STX4, STX6, STX7, SUB1, SUCLA2, SUCLG1, SUGT1, SUMO1, SUMO3, SUN2, SUPT16H, SUPT5H, SUPT6H, SUSD1, SVIL, SWAP70, SYCP3, SYNC, SYNCRIP, SYNE2, SYNM, SYNPO2, SZRD1, TACC1, TACSTD2, TAGLN2, TALDO1, TARDBP, TARS3, TATDN1, TAX1BP3, TBC1D17, TBC1D20, TBC1D24, TBC1D4, TBCA, TBCC, TBCD, TBL1XR1, TBL2, TCEA1, TCERG1, TCOF1, TCP11L2, TDRD5, TES, TEX264, TF, TFG, TFRC, TG, TGFBR3, TGM2, THBS1, THBS4, THNSL1, THRAP3, THUMPD1, THY1, THYN1, TIA1, TIAL1, TIE1, TIMCC, TIMM13, TIMM9, TIMP1, TIMP2, TIPRL, TJP1, TJP2, TKFC, TKT, TLE1, TLN1, TLN2, TM9SF2, TMCC2, TMED7, TMED9, TMEM132C, TMEM87A, TMOD1, TMOD3, TMPO, TMSB10, TNC, TNFAIP8, TNPO3, TNS2, TNXB, TOLLIP, TOM1, TOMM20, TOP1, TOP2B, TOR1AIP1, TP53BP1, TP53RK, TPD52, TPD52L1, TPD52L2, TPI1, TPM1, TPM2, TPM3, TPM4, TPMT, TPP1, TPP2, TPPP3, TPRKB, TPT1, TRAPPC3, TRAPPC8, TREML1, TRIM2, TRIM25, TRIM28, TRIM35, TRIOBP, TRIP10, TRIP11, TRIP12, TRNT1, TSC22D1, TSC22D3, TSLIG3B, TSN, TSNAX, TSSK4, TST, TSTD1, TTC1, TTC38, TTLL12, TUBA1C, TUBB, TUBB1, TUBB2A, TUBB4B, TUBB6, TUFM, TWF1, TWF2, TXN, TXNDC12, TXNDC5, TXNL1, TXNRD1, U2AF1, U2AF2, U2SURP, UAP1, UBA1, UBA3, UBA5, UBA6, UBAC2, UBAP2L, UBE2A, UBE2G1, UBE2H, UBE2I, UBE2L3, UBE2N, UBE2O, UBE2R2, UBE2V1, UBE2V2, UBE2Z, UBFD1, UBL5, UBL7, UBLCP1, UBR1, UBR4, UBTF, UBXN11, UBXN7, UCHL3, UFD1, UFM1, UGDH, UGP2, UGT1A1, UMPS, UNC119B, UPF1, UQCR10, UQCRB, UQCRC1, UQCRC2, UQCRFS1, UQCRH, UROD, USP14, USP15, USP21, USP39, USP4, USP47, USP5, USP7, USP8, USP9X, UTRN, VAMP8, VAPA, VAPB, VARS1, VASN, VASP, VAT1, VCAM1, VCL, VCP, VDAC1, VDAC2, VIM, VNN1, VPS11, VPS25, VPS26A, VPS29, VPS35, VPS36, VPS4B, VTN, VWF, WASF2, WASHC2A, WASL, WBP11, WBP2, WDFY1, WDR1, WDR12, WDR18, WDR45B, WDR5, WFDC2, WFS1, WTAP, XDH, XPNPEP1, XPO1, XPO7, XRCC1, XRCC4, XRCC5, XRCC6, XRN2, YAP1, YBX3, YIF1B, YKT6, YLPM1, YTHDC1, YTHDF3, YWHAB, YWHAE, YWHAG, YWHAH, YWHAZ, YY1, ZC3H13, ZC3H15, ZC3H18, ZC3H4, ZFPL1, ZFR, ZNF207, ZNF428, ZNF638, ZNF706, ZRANB2, ZYX

Column: FSB2-39-e70951-s005.xlsx-DS4_3-Unnamed_2
Genes (1476): A1BG, A2M, AAK1, AAMDC, AARS1, ABCE1, ABCF1, ABHD11, ABHD14B, ABI3BP, ACAA1, ACAA2, ACAD9, ACADM, ACAN, ACAT2, ACLY, ACO1, ACO2, ACOT8, ACOX1, ACP1, ACSL3, ACSL4, ACSL6, ACSS1, ACTA2, ACTN1, ACTN4, ACTR1A, ACY1, ADAM12, ADAMDEC1, ADAMTS1, ADAMTS13, ADAMTS4, ADAMTSL4, ADD3, ADGRE5, ADGRF5, ADGRL4, ADH5, ADK, ADPRH, ADSL, AFM, AFP, AGRN, AHCY, AHI1, AHNAK, AHSA1, AIFM1, AK2, AKAP12, AKR1A1, AKR1B1, AKR1B10, ALAD, ALB, ALCAM, ALDH18A1, ALDH1A1, ALDH2, ALDH3A2, ALDH5A1, ALDH7A1, ALDH9A1, ALDOA, ALDOB, ALDOC, ALPL, AMBP, AMDHD2, AMH, AMPH, AMY2A, ANGPTL3, ANK3, ANKRD17, ANP32B, ANP32E, ANXA11, ANXA3, ANXA5, ANXA6, ANXA8, AOC3, AP1B1, AP1G1, AP2A1, AP2A2, AP2B1, AP2S1, AP3B1, APCS, APEH, API5, APOA1, APOA2, APOA4, APOB, APOC3, APOD, APOE, APOF, APOH, APOM, APP, APPL2, APRT, ARF3, ARF4, ARG1, ARHGAP1, ARHGAP45, ARHGDIA, ARID1A, ARL2, ARL6IP1, ARPC1A, ARPC1B, ARPC2, ARPC3, ARPC4, ARPC5L, ARPIN, ARRB1, ARSA, AS3MT, ASAH1, ASL, ASRGL1, ASS1, ATG16L1, ATOX1, ATP1A1, ATP5F1B, ATP5PF, ATP6V1A, ATR, ATXN2L, AZGP1, BAG2, BAG3, BANF1, BAZ1A, BBS9, BCAM, BCAP31, BCAT1, BCLAF1, BHMT, BLMH, BLVRA, BMP1, BPHL, BPNT1, BRI3BP, BSG, BTD, BZW1, C1QA, C1QB, C1QBP, C1QC, C1R, C2, C3, C4A, C4BPA, C5, C6, C7, C8A, C8B, C9, CA2, CA8, CAB39, CACNA2D1, CACYBP, CADM1, CALD1, CALML5, CALU, CAND1, CAP1, CAP2, CAPG, CAPN1, CAPN2, CAPNS1, CAPZA1, CAPZA2, CAST, CAT, CAVIN1, CAVIN2, CBLN4, CBX3, CBX5, CC2D1A, CCAR2, CCDC171, CCDC6, CCDC91, CCL14, CCT2, CCT3, CCT4, CCT5, CCT6A, CCT7, CCT8, CD14, CD276, CD2AP, CD300LG, CD34, CD44, CD55, CD58, CD59, CD5L, CD81, CD9, CD93, CD99, CDC37, CDC42, CDC5L, CDH1, CDH11, CDH13, CDH17, CDH2, CDH5, CDH6, CDSN, CDV3, CEACAM1, CENPV, CFD, CFH, CFI, CFL1, CFP, CGREF1, CHIA, CHL1, CHST3, CILP2, CKAP4, CKB, CLEC11A, CLEC3B, CLIC1, CLIC4, CLTA, CLTB, CLTC, CLU, CMBL, CNDP2, CNN1, CNN2, CNN3, CNOT1, CNP, CNPY2, CNPY4, CNTF, CNTN1, COA6, COL11A1, COL11A2, COL12A1, COL18A1, COL1A1, COL1A2, COL21A1, COL2A1, COL3A1, COL4A1, COL5A1, COL6A1, COL6A2, COL6A3, COLEC10, COLEC11, COMP, COMT, COPA, COPB2, COPS4, CORO1B, CORO1C, COTL1, COXFA4, CP, CPB2, CPN1, CPN2, CPNE1, CPQ, CPXM1, CRABP1, CREBBP, CREG1, CRELD2, CRIPT, CRK, CRKL, CRTC1, CRYL1, CRYZ, CS, CSDE1, CSF1R, CSPG4, CSRP1, CSRP2, CST3, CST6, CSTF2, CTBP1, CTNNA1, CTNNB1, CTNNBL1, CTNND1, CTPS2, CTSB, CTSC, CTSD, CTSH, CTSL, CTSS, CTSZ, CTTN, CUL1, CUL2, CUL3, CUL4A, CUL4B, CUTC, CYB5B, CYB5R3, CYFIP1, CYP39A1, CYTL1, CZIB, DAG1, DARS1, DBI, DCHS1, DCN, DCPH1, DCPS, DCTN1, DCTN3, DCXR, DDAH1, DDAH2, DDB1, DDOST, DDX1, DDX17, DDX21, DDX23, DDX31, DDX3X, DDX6, DEK, DES, DHDH, DHX15, DIABLO, DIAPH1, DKC1, DKK3, DLAT, DLD, DLG1, DLST, DMD, DNAH8, DNAJA1, DNAJA2, DNAJB2, DNAJC11, DNAJC7, DNAJC9, DNMT3A, DOCK7, DPCD, DPP3, DPP7, DPYD, DPYS, DPYSL2, DPYSL3, DSC2, DSG1, DSG2, DSP, DSTN, DUSP28, DUT, DYNC1H1, DYNC1I2, DYNC1LI1, DYNLL2, ECI2, EEA1, EEF1B2, EEF1D, EEF1G, EEF2, EFEMP1, EFEMP2, EFNB2, EGFLAM, EGFR, EHD1, EHD2, EHD4, EIF2A, EIF2AK2, EIF2B5, EIF2S2, EIF2S3, EIF3M, EIF4A1, EIF4A2, EIF4B, EIF4E, EIF5, EIF5A, EIF5B, ELAVL1, EMD, EMILIN3, EML2, ENAH, ENO1, ENO2, ENOSF1, ENPP1, ENPP2, ENPP6, EPB41L2, EPB41L3, EPCAM, EPHX2, EPPK1, EPRS1, EPS15L1, EPS8, ERAP1, ERC1, ERH, ERP29, ESD, ESYT1, ETF1, EXOC7, F11, F11R, F12, F13A1, F13B, F2, F5, F7, F9, FABP1, FABP3, FABP5, FADD, FADS2, FAHD2B, FAM114A1, FAM20C, FAP, FARSB, FASN, FAU, FBL, FBLN1, FBLN2, FBLN5, FBN1, FBP1, FCSK, FDFT1, FDPS, FERMT2, FETUB, FGA, FGB, FGD1, FGD5, FGFR1, FGG, FGL2, FH, FHL1, FKBP3, FKBP4, FKBP5, FKBP9, FLNA, FLNB, FLNC, FLT4, FMOD, FN1, FNBP1, FOLR1, FSCN1, FST, FSTL1, FTH1, FUBP1, FUCA1, FUS, FXR1, FYCO1, G6PD, GAA, GALK1, GALM, GALT, GAMT, GANAB, GARIN1B, GART, GBP1, GC, GCLC, GCLM, GDI2, GEN1, GFER, GFPT1, GFRA2, GGCT, GGH, GGTA1, GIT2, GLB1, GLG1, GLIPR2, GLO1, GLOD4, GLTP, GLUD1, GM2A, GMDS, GMFB, GMPPA, GMPPB, GMPS, GNAI2, GNB1, GNB2, GNG2, GNPDA1, GNPTG, GNS, GOLGA5, GOLGB1, GOLM1, GOT1, GOT2, GP1BA, GP2, GPD1L, GPI, GPLD1, GPS1, GPT2, GPX1, GPX3, GPX7, GRN, GRP, GSKIP, GSN, GSPT1, GSR, GSS, GSTA1, GSTA2, GSTM3, GSTM4, GTPBP4, GUSB, GXYLT1, H1-0, H1-4, H2BC21, HAAO, HABP2, HAGH, HBB, HDDC2, HDDC3, HDGF, HDGFL2, HDHD2, HDLBP, HEBP1, HEXA, HGD, HGFAC, HIBADH, HK1, HMCN1, HMGA1, HMGCS1, HMGN5, HMOX2, HNRNPA1, HNRNPA2B1, HNRNPA3, HNRNPAB, HNRNPC, HNRNPD, HNRNPH1, HNRNPL, HNRNPM, HNRNPR, HNRNPU, HNRNPUL1, HNRNPUL2, HP, HP1BP3, HPD, HPRT1, HPX, HRG, HSD17B1, HSPA4, HSPA4L, HSPA6, HSPA9, HSPB6, HSPD1, HSPE1, HSPG2, HSPH1, HYI, HYOU1, IAH1, ICAM1, ICOSLG, IDH2, IDI1, IFIT3, IGDCC4, IGFBP1, IGFBP2, IGFBP3, IGFBP4, IGFBP6, IGFBP7, IGL, IK, IL6ST, ILF2, ILF3, IMMT, IMPDH2, IPO4, IPO5, IPO8, IQGAP1, IQGAP2, IRGQ, ISLR, ISOC1, ITGA2, ITGA6, ITGB1, ITGB4, ITIH1, ITIH2, ITIH3, ITIH4, ITPA, ITPKA, IWS1, JCHAIN, JUP, KARS1, KHDRBS1, KIT, KLHL3, KLKB1, KNG1, KPNA4, KPNB1, KRT1, KRT10, KRT14, KRT17, KRT18, KRT19, KRT2, KRT3, KRT36, KRT5, KRT6A, KRT7, KRT73, KRT74, KRT75, KRT85, KTN1, LAMA4, LAMB1, LAMC1, LAMP1, LAMP2, LANCL1, LAP3, LASP1, LBP, LBR, LCAT, LCN2, LCP1, LDHA, LDHB, LETM1, LGALS1, LGALS3, LGALS3BP, LIMS1, LLGL1, LMAN2, LMCD1, LMNA, LMNB1, LMNB2, LMO7, LONP1, LOX, LRG1, LRP1, LRP2, LRPAP1, LRPPRC, LRRC59, LRRFIP1, LSAMP, LSM2, LSM6, LTA4H, LTBP1, LTBP4, LTF, LUC7L2, LUC7L3, LUZP1, LY6G6C, LYAR, LYPLA1, LZTFL1, MACF1, MACROH2A1, MAN1A1, MANBA, MAP1A, MAP1B, MAP4, MAPRE1, MASP1, MASP2, MAT2A, MATR3, MB, MBL2, MCAM, MDH1, MDH2, ME1, MECR, MEGF10, MELTF, MET, METAP1, MFAP5, MGAM2, MGAT1, MIF, MLEC, MME, MMP2, MMRN2, MOGS, MOV10, MPI, MPP1, MPRIP, MPST, MRC2, MSH6, MSN, MSRA, MTA2, MTAP, MTDH, MTHFD1, MTPN, MTREX, MVP, MYBBP1A, MYEF2, MYH10, MYH11, MYH14, MYH9, MYL6, MYL9, MYLK, MYO18B, MYO1B, MYO1C, MYOC, MYOF, NACA, NAE1, NAGA, NAGK, NAGLU, NAMPT, NANS, NAP1L1, NAP1L4, NARS1, NASP, NBEA, NCAM1, NCOA7, NDRG2, NDUFA8, NDUFA9, NDUFS1, NECTIN2, NECTIN3, NEDD8, NEK9, NELL2, NEO1, NES, NFIC, NIBAN1, NIBAN2, NID1, NID2, NLRP1, NME2, NME3, NMRAL1, NNT, NONO, NOP16, NOTCH1, NOTCH2, NOTCH3, NPC2, NPEPPS, NPM1, NQO1, NRCAM, NRP1, NRP2, NSDHL, NSFL1C, NSUN2, NT5C2, NUCB1, NUCB2, NUCKS1, NUDC, NUDCD2, NUDT15, NUDT5, NUMA1, NUP37, NUP62, NUTF2, OAF, OGA, OGDH, OGT, OIT3, OLA1, OLFML3, OMD, OSMR, OSTF1, OTUB1, OXCT1, P4HB, PA2G4, PACSIN2, PAICS, PALLD, PARK7, PARN, PARP1, PARVA, PARVB, PC, PCBD1, PCBP1, PCBP2, PCDH12, PCDH18, PCDHGC3, PCK2, PCMT1, PCNA, PCNP, PCOLCE, PCYOX1, PCYT1A, PDCD4, PDCD6IP, PDCL3, PDE2A, PDGFRB, PDHB, PDIA4, PDIA6, PDLIM1, PDLIM3, PDLIM4, PDXK, PDZD11, PEA15, PEBP4, PEPD, PFKL, PFKP, PFN1, PGAM1, PGD, PGGT1B, PGK1, PGLS, PGLYRP1, PGLYRP2, PGM1, PGM2, PGM2L1, PGM3, PGM5, PGRMC1, PHB2, PHGDH, PI16, PIN4, PINLYP, PITPNA, PITRM1, PKM, PKP1, PLA2G7, PLAA, PLBD2, PLEC, PLEK, PLG, PLIN3, PLS1, PLS3, PLTP, PLVAP, PLXDC1, PLXDC2, PLXNB2, PNN, PON1, POR, POSTN, PPA2, PPARD, PPFIA1, PPIA, PPIB, PPM1B, PPP1CA, PPP1R12A, PPP2CA, PPP2R1A, PPP2R2A, PPP3CA, PPP5C, PPP6C, PPT1, PRDX1, PRDX2, PRDX4, PRDX5, PREP, PRG4, PRKACA, PRKAR2A, PRKCSH, PROC, PROS1, PRPF19, PRPF4, PRPF8, PRPS1L1, PRSS8, PSAP, PSAT1, PSMA1, PSMA2, PSMA3, PSMA4, PSMA5, PSMA6, PSMA7, PSMB1, PSMB2, PSMB3, PSMB4, PSMB5, PSMB6, PSMB7, PSMB8, PSMC2, PSMC3, PSMD1, PSMD12, PSMD13, PSMD4, PSMD5, PSMD7, PSMD9, PSME1, PSPC1, PSPH, PTBP1, PTGDS, PTGES3, PTGFRN, PTGR1, PTK7, PTMA, PTMS, PTP4A2, PTPN11, PTPN23, PTPRF, PTPRK, PTPRS, PTX3, PUDP, PURA, PURB, PUS3, PXDN, PYGB, PYGL, QDPR, QNG1, QPCT, QPRT, RAB10, RAB11B, RAB14, RAB1A, RAB1B, RAB25, RAB2A, RAB34, RAB3GAP2, RAB5B, RAB7A, RABEP1, RAD23A, RAD23B, RAD54L, RAI14, RAN, RANBP2, RANBP3, RAP1B, RAP1GDS1, RBBP4, RBBP7, RBM15, RBM17, RBM25, RBM47, RBMX, RBP4, RBPMS, RBX1, RCC1, RCC2, RCN1, RCN2, RCN3, RDH13, RDX, RECK, REEP5, RELN, RET, RGN, RGS10, RIDA, RNASET2, RNH1, RO60, ROBO1, ROBO4, ROCK2, RP2, RPL10A, RPL11, RPL12, RPL13, RPL14, RPL15, RPL17, RPL18A, RPL19, RPL21, RPL23, RPL24, RPL26, RPL27, RPL28, RPL29, RPL3, RPL30, RPL34, RPL36, RPL37, RPL37A, RPL4, RPL6, RPL7, RPL7A, RPL8, RPL9, RPLP0, RPLP2, RPN1, RPN2, RPS10, RPS11, RPS13, RPS14, RPS16, RPS17, RPS18, RPS19, RPS2, RPS20, RPS21, RPS25, RPS27, RPS27A, RPS28, RPS3, RPS3A, RPS5, RPS6, RPS7, RPS9, RPSA, RRBP1, RRM1, RSF1, RSU1, RTCB, RTN3, RTN4, RUVBL1, S100A11, S100A13, S100A14, S100A16, S100A2, SAA4, SACS, SAFB, SAFB2, SAPCD2, SAR1A, SARNP, SART1, SBDS, SBSN, SCFD1, SCN2A, SCP2, SCRN1, SCUBE2, SCUBE3, SDC4, SEC22B, SEC23A, SEC23B, SEC23IP, SEC31A, SEC61B, SEL1L, SELENBP1, SELENOP, SEMA3C, SEMA4B, SEMA5A, SEMA7A, SEPHS1, SEPTIN11, SEPTIN7, SEPTIN9, SERBP1, SERPINA10, SERPINA11, SERPINA5, SERPINB1, SERPINB12, SERPINB5, SERPINB6, SERPIND1, SERPING1, SERPINH1, SET, SF3B1, SF3B2, SF3B3, SF3B4, SFN, SFPQ, SGTA, SH3BGRL, SH3BGRL3, SH3PXD2B, SHBG, SHMT2, SIAE, SIRPA, SKIC3, SLC25A10, SLC25A24, SLC3A2, SMARCC1, SMC3, SMPD1, SMPDL3A, SMPDL3B, SMS, SMTN, SMU1, SMUG1, SMYD5, SND1, SNF8, SNRNP200, SNRPB2, SNRPD1, SNRPD2, SNRPF, SNRPG, SNX2, SNX5, SNX9, SOD1, SOD3, SORBS1, SORBS2, SORD, SPARC, SPARCL1, SPART, SPINK5, SPINT2, SPP1, SPTAN1, SPTBN2, SRGN, SRM, SRP54, SRPRB, SRRM2, SRSF1, SRSF4, SRSF6, SSB, SSR3, SSRP1, ST13, STAM, STAT1, STIP1, STK24, STMN1, STOML2, STRAP, STXBP2, SUB1, SUCLA2, SUMO3, SUPT16H, SVIL, SWAP70, SYCP3, SYNC, SYNCRIP, SYNE2, SYNM, SYNPO2, TAGLN2, TALDO1, TAPBP, TARS3, TAX1BP3, TBC1D17, TBCA, TBL1XR1, TCERG1, TES, TF, TFG, TFRC, TG, TGFBR3, TGM1, TGM2, THBS1, THBS2, THBS4, THNSL1, THRAP3, THUMPD1, THY1, TIE1, TIMP1, TIMP2, TJP1, TKFC, TKT, TLN1, TLN2, TMCC2, TMED2, TMEM132C, TMOD3, TMPO, TMSB10, TNC, TNR, TNXB, TOMM40, TOP1, TOP2B, TPD52, TPD52L2, TPI1, TPM1, TPM2, TPM3, TPM4, TPMT, TPP1, TPPP3, TPT1, TREML1, TRIM25, TRIM28, TRIOBP, TRIP10, TSG101, TSLIG3B, TSN, TSSK4, TST, TTLL12, TUBA1C, TUBB, TUBB1, TUBB2A, TUBB4B, TWF1, TWF2, TXN, TXN2, TXNDC5, TXNL1, TXNRD1, U2AF2, UBA1, UBA3, UBA5, UBAC2, UBE2I, UBE2L3, UBE2N, UBE2V1, UBE2Z, UBTF, UCHL3, UGDH, UGP2, UGT1A1, UMPS, UQCR10, UQCRC1, UQCRC2, UQCRH, USP14, USP15, USP35, USP4, USP5, USP7, UTRN, VAPA, VAPB, VARS1, VASN, VASP, VAT1, VCAM1, VCL, VCP, VDAC1, VIM, VKORC1, VNN1, VPS11, VPS25, VPS26A, VPS29, VPS35, VTN, VWF, WBP11, WDFY1, WDR1, WDR45B, WDR5, WFDC2, WWP1, XDH, XPNPEP1, XPO1, XPO7, XRCC6, YAP1, YIPF3, YKT6, YWHAB, YWHAE, YWHAG, YWHAH, YWHAZ, ZC3H15, ZC3H18, ZNF638, ZRANB2, ZYX, ZZEF1
